Paper: PMC7552668
Gene lists read by software from the paper's tables and supplementary files (Rummagene). Names were converted to human gene symbols, whatever the organism studied; row order is not kept.

Column: bioengineering-07-00098.nxml--Unnamed_0
Caption: cm, which were attached at the same angle as that in the second test (**Table 1**)  Distance of FBG sensors with respect to the proximal end of the composite femur on each FBG arrayFBG SensorsFBG1FBG2FBG3FBG4FBG5FBG6FBG7
Genes (5): FBXO6 FBXO27 FBXO44 FBXO2 FBXO17
